Source: Rummagene, which extracts columns of genes from supplementary tables. Genes are given as human symbols even where the study used another organism, and not in the table's order.

Genes (1575): AAAS, AARS2, AASS, ABAT, ABCB1, ABCB7, ABCD3, ABCE1, ABCF1, ABHD10, ABHD11, ACAA2, ACAD10, ACAD11, ACAD8, ACAD9, ACADM, ACADS, ACADSB, ACAT1, ACIN1, ACO1, ACO2, ACOT7, ACOX1, ACOX2, ACSF2, ACSF3, ACSL4, ACSM2A, ACSM3, ACSS3, ACTA2, ACTN1, ACTN4, ACTR2, ACTR3, ACY1, ADH1B, ADSS1, AFG1L, AFG3L2, AGK, AGMAT, AGPAT3, AGPS, AGRN, AGXT2, AHCY, AHNAK, AHSA1, AHSG, AIFM1, AIMP2, AK2, AK3, AK4, AKAP8, AKAP8L, AKR1A1, AKR1C2, AKR1C3, AKR7A2, AKR7A3, ALB, ALDH18A1, ALDH1B1, ALDH1L1, ALDH3A2, ALDH4A1, ALDH5A1, ALDH6A1, ALDH7A1, ALDH8A1, ALDOA, ALDOB, ALKBH7, AMBP, AMN, ANG, ANGPTL8, ANK3, ANKDD1A, ANKRA2, ANP32E, ANXA1, ANXA2, ANXA4, ANXA5, ANXA6, AOC1, AP1B1, AP2A1, AP2A2, AP2S1, AP3D1, APC2, APCS, APEX1, APOA1, APOA4, APOC3, APOD, APOE, APOO, APPL1, APRT, ARF3, ARF4, ARF6, ARFGEF2, ARG1, ARHGAP35, ARHGDIA, ARHGEF10L, ARHGEF16, ARL1, ARL2, ARL6IP6, ARMC10, ARMCX1, ARPC1B, ARPC2, ARPC3, ARPC4, ASAH1, ASB9, ASPN, ASS1, ATAD3A, ATL3, ATP1A1, ATP1B1, ATP2A2, ATP5F1A, ATP5F1B, ATP5F1D, ATP5ME, ATP5MG, ATP5MK, ATP5PB, ATP5PD, ATP5PO, ATP6AP2, ATP6V0A4, ATP6V0C, ATP6V0D1, ATP6V0D2, ATP6V1A, ATP6V1B2, ATP6V1C1, ATP6V1D, ATP6V1E1, ATP6V1F, ATP6V1G1, ATP6V1H, ATP8A2, ATPAF1, ATPAF2, AUH, AZGP1, AZU1, BANF1, BAZ1B, BBOX1, BCAM, BCAT2, BCKDK, BCL2L13, BDH1, BDH2, BHMT2, BKGD, BLVRA, BLVRB, BMS1, BOLA2, BOP1, BPHL, BPNT1, BRIX1, C1QB, C1QC, C3, C4A, C4B, C4BPA, C5, C6, C8A, C8G, C8orf82, C9, CA1, CA2, CA4, CAB39, CALB1, CAMK2G, CAND1, CANX, CAPG, CAPN1, CAPN2, CAPZA2, CASK, CASP14, CAT, CAVIN2, CBR1, CBR4, CBX3, CCAR2, CCDC187, CCT2, CCT4, CCT7, CCT8, CD55, CD59, CD63, CD81, CD9, CDC42, CDH16, CDH23, CELF1, CES2, CETN2, CFAP20, CFD, CFHR1, CFL1, CGN, CGNL1, CHCHD3, CHDH, CHMP1A, CHMP2A, CHMP2B, CHMP3, CHMP4A, CHMP4B, CHMP5, CHST13, CIRBP, CISD1, CISD3, CKB, CKMT2, CLEC18B, CLMN, CLPP, CLPX, CLTA, CLTC, CLU, CLYBL, CMBL, CMPK1, CNGB3, CNP, COA3, COASY, COL12A1, COL14A1, COL15A1, COL16A1, COL18A1, COL1A1, COL1A2, COL2A1, COL3A1, COL4A1, COL4A2, COL4A3, COL4A4, COL4A5, COL4A6, COL5A1, COL5A2, COL5A3, COL6A1, COL6A2, COL6A3, COMMD3, COMMD5, COMT, COMTD1, COPA, COPB1, COPB2, COPG1, COPS3, COQ8A, COQ9, CORO1C, COTL1, COX4I1, COX5A, COX5B, COX6B1, COX6C, COX7A2, COXFA4, CPNE3, CPT2, CPVL, CRAT, CROCC, CRYAA, CRYL1, CRYM, CRYZ, CS, CSDE1, CSE1L, CSNK1A1, CSNK1D, CSNK2A1, CSNK2A2, CSNK2B, CST3, CSTA, CSTB, CTBP1, CTCF, CTNNA1, CTNND1, CTSB, CTSD, CTSG, CUBN, CUL5, CUTA, CWC22, CXCL12, CXCL14, CYB5A, CYB5R1, CYCS, CYP24A1, CYP27A1, CYP27B1, CYP4A11, D2HGDH, DAB2, DAO, DAP3, DARS1, DARS2, DBT, DCAF7, DCD, DCN, DCXR, DDB1, DDC, DDOST, DDT, DDX1, DDX10, DDX18, DDX39B, DDX3X, DDX46, DDX54, DDX6, DECR1, DECR2, DEFA1, DEFA1B, DEFA5, DEK, DENND2C, DES, DGKK, DGLUCY, DHRS1, DHRS4, DHRS7, DHRS7B, DHTKD1, DHX30, DHX9, DKC1, DLAT, DLST, DMGDH, DNAJA1, DNAJA2, DNAJA3, DNAJB1, DNAJB4, DNAJC13, DNAJC9, DNM1L, DNM3, DNPH1, DPEP1, DPM1, DPP4, DPT, DPYS, DPYSL2, DRG2, DSC1, DSG1, DSP, DSTN, DTYMK, DUSP23, DUSP3, DYNC1H1, DYNLL2, EARS2, ECH1, ECHDC1, ECHS1, ECI1, ECI2, ECM1, EEF1B2, EEF1E1, EEF1G, EEF2, EEFSEC, EFEMP1, EFR3A, EGF, EHD3, EHD4, EHHADH, EIF2S2, EIF2S3, EIF3D, EIF3E, EIF3F, EIF4A2, EIF4A3, EIF4E, EIF4E3, EIF4G1, EIF5, EIF5A, EIF6, ELANE, ELAVL1, ELN, EMD, EMILIN1, EMX1, ENO1, ENPEP, ENTPD5, EPB41L1, EPB41L2, EPB41L3, EPB41L5, EPCAM, EPPK1, EPS8L2, ERAL1, ERLIN2, ERMP1, ERP44, ESYT2, ETFA, ETFB, ETFDH, ETHE1, EWSR1, EYA3, EZR, F9, FABP1, FABP4, FABP5, FAM120A, FARP1, FARS2, FARSB, FASTKD3, FASTKD5, FBL, FBLN5, FBN1, FBP1, FCN2, FERMT2, FGA, FGB, FGF2, FGG, FH, FHL1, FHL2, FKBP5, FLG, FLG2, FLNA, FLNB, FLOT1, FLOT2, FLT1, FN1, FRAS1, FREM1, FREM2, FRMPD3, FSIP2, FTCD, FTL, FTSJ3, FUBP3, FUS, FXYD2, GAK, GALE, GALK1, GALM, GAMT, GAPDH, GAR1, GATD1, GATM, GBE1, GC, GCAT, GCDH, GCN1, GFM1, GGACT, GGCT, GGH, GIMAP1, GIPC2, GLDC, GLRX, GLRX5, GLS, GLUD1, GLYAT, GLYCTK, GLYR1, GMFG, GNAI2, GNAI3, GNAS, GNB2, GNL3L, GNPDA1, GPATCH3, GPD1, GPD1L, GPD2, GPT2, GPX1, GPX3, GPX4, GRHPR, GSDMA, GSDMD, GSTA1, GSTK1, GSTM3, GSTM4, GSTP1, GSTT1, GSTZ1, GTF3C2, GTPBP10, GTPBP4, GTPBP6, GUF1, GUK1, H1-0, H2AC20, H2AC21, H2AC25, H2AZ2, H2BC1, H2BC18, H2BC21, H3C1, H3C10, H3C11, H3C12, H3C2, H3C3, H3C4, H3C6, H3C7, H3C8, H4C1, H4C11, H4C12, H4C13, H4C14, H4C15, H4C2, H4C3, H4C4, H4C5, H4C6, H4C8, H4C9, HACL2, HADH, HADHA, HADHB, HAO2, HBA2, HBB, HDGFL3, HDHD3, HDHD5, HEBP2, HIBADH, HIBCH, HINT1, HINT3, HIP1, HLA-B, HLA-C, HMGA1, HMGB1, HMGB2, HMGB3, HMGCL, HMGCS2, HNF4A, HNRNPA0, HNRNPA1, HNRNPA2B1, HNRNPA3, HNRNPAB, HNRNPC, HNRNPD, HNRNPF, HNRNPH1, HNRNPH2, HNRNPH3, HNRNPL, HNRNPM, HNRNPU, HNRNPUL2, HOGA1, HOXA9, HOXD8, HP, HP1BP3, HPD, HPX, HRNR, HS1BP3, HSD11B2, HSD17B10, HSD17B11, HSD17B8, HSDL2, HSP90AA1, HSP90AB1, HSP90B1, HSPA12A, HSPA1B, HSPA2, HSPA4L, HSPA5, HSPA8, HSPA9, HSPB1, HSPD1, HSPE1, HSPG2, HYOU1, IARS1, IBA57, IDH1, IDH3B, IDH3G, IFITM3, IGFBP7, IGL, ILK, IMMT, IMP3, IMPA2, INHBC, INHBE, INSM2, IPO4, IQGAP1, IQGAP2, ISOC2, IST1, ITGA1, ITGA3, ITGA6, ITGB1, ITIH4, ITPR2, IVD, JUP, KCP, KCTD14, KHK, KIAA1217, KIAA1549, KIAA1614, KIAA1671, KMO, KNG1, KPLCE, KPNA4, KPNA6, KPNB1, KPRP, KRT1, KRT10, KRT13, KRT14, KRT16, KRT17, KRT18, KRT19, KRT2, KRT31, KRT34, KRT4, KRT5, KRT6A, KRT6B, KRT7, KRT71, KRT74, KRT77, KRT78, KRT8, KRT80, KRT85, KRT9, L2HGDH, LACTB, LACTB2, LAMA1, LAMA4, LAMA5, LAMB1, LAMB2, LAMC1, LAMTOR3, LANCL1, LAP3, LARP1, LARS2, LAS1L, LAT, LBP, LCN1, LDHA, LDHB, LDHD, LEMD2, LENG9, LETM1, LGALS1, LGALS2, LMNA, LMNB1, LMNB2, LOC102724023, LOC102724197, LONP1, LPCAT3, LRBA, LRIG1, LRP2, LRPPRC, LRRC59, LTF, LUC7L2, LUM, LYPLA1, LYPLA2, LYPLAL1, LYZ, MACROD1, MACROH2A1, MACROH2A2, MAGOH, MAIP1, MAK16, MAL2, MAN1A1, MAOB, MAPK1, MARS1, MASP2, MAT2A, MAT2B, MATN2, MATR3, MB, MBD1, MCCC1, MCCC2, MCU, MDGA2, MDH1, MDH2, MDN1, MFAP4, MFAP5, MFSD8, MGLL, MGP, MGST1, MGST3, MICOS13, MIF, MIPEP, MKS1, MLF2, MLKL, MLYCD, MMAA, MME, MMUT, MNDA, MOV10, MPC2, MPO, MPP1, MPST, MRE11, MRPL1, MRPL13, MRPL14, MRPL15, MRPL16, MRPL2, MRPL21, MRPL22, MRPL27, MRPL34, MRPL37, MRPL38, MRPL39, MRPL41, MRPL44, MRPL45, MRPL49, MRPL57, MRPL9, MRPS12, MRPS14, MRPS16, MRPS17, MRPS18A, MRPS2, MRPS21, MRPS22, MRPS23, MRPS25, MRPS28, MRPS35, MRPS5, MRPS7, MRPS9, MSI2, MSN, MSRA, MT-ATP6, MT-CO2, MT-CYB, MT-ND1, MT-ND5, MTARC2, MTCH1, MTCH2, MTCL1, MTFMT, MTHFD1, MTHFS, MTIF2, MTPAP, MTX1, MUC1, MVP, MXD3, MYBBP1A, MYEF2, MYH10, MYH11, MYH14, MYH9, MYL12A, MYL6, MYL6B, MYL9, MYLK, MYO18A, MYO1B, MYO1C, MYO1D, MYO1E, MYO5B, MYO7B, NACC1, NAGK, NAP1L1, NAPA, NAPSA, NARS2, NAT8, NBAS, NCALD, NCCRP1, NCOA5, NDUFA10, NDUFA11, NDUFA13, NDUFA2, NDUFA5, NDUFA6, NDUFA7, NDUFA8, NDUFAB1, NDUFB1, NDUFB10, NDUFB5, NDUFB7, NDUFB8, NDUFB9, NDUFS1, NDUFS2, NDUFS3, NDUFS4, NDUFS5, NDUFS6, NDUFS7, NDUFS8, NDUFV1, NDUFV2, NEDD4, NEK7, NES, NFIA, NFIC, NHERF1, NHERF2, NID1, NID2, NINL, NIPSNAP1, NIPSNAP2, NIT2, NME1, NMNAT1, NNT, NOC3L, NOL10, NOL9, NOP2, NOP58, NPHS2, NPM1, NPNT, NR2F2, NRF1, NRM, NSD3, NT5DC2, NTPCR, NUBPL, NUCLEOLIN, NUDT16L1, NUDT19, NUDT21, NUMA1, NUP107, NUP133, NUP155, NUP160, NUP188, NUP205, NUP210, NUP214, NUP85, NUP88, NUP93, NUP98, OAF, OAT, OCIAD2, OGDH, OGDHL, OLA1, OLFM4, OPA3, ORM1, OSBP, OSBPL8, OSTC, OTUB1, OXCT1, OXSR1, PABPN1, PAF1, PAFAH1B2, PAH, PAPLN, PARS2, PAX8, PBLD, PC, PCBP1, PCBP2, PCCA, PCCB, PCDHGA6, PCK1, PCK2, PCMT1, PCYT1A, PDCD11, PDCD6, PDCD6IP, PDF, PDHA1, PDHB, PDIA3, PDIA6, PDK2, PDK3, PDK4, PDS5B, PDXDC1, PDXK, PDZK1, PEBP1, PECR, PEF1, PEPD, PES1, PFKL, PFKM, PFN1, PGAM1, PGK1, PGM1, PGRMC2, PHB2, PHGDH, PHPT1, PIGR, PIN1, PIP, PIPOX, PKM, PKP1, PKP4, PLEC, PLEKHF2, PLG, PLGRKT, PLPBP, PLS1, PLXNA2, PML, PMVK, PNPLA6, PNPT1, PODXL, POF1B, POLDIP2, POLR2A, POLR2C, POLR2E, POLR2G, POLR2H, POSTN, POU5F1B, PPA1, PPIA, PPM1G, PPOX, PPP1CB, PRDM16, PRDX3, PRDX5, PRDX6, PRELP, PRG2, PRG3, PRKACB, PRKAG1, PRKDC, PRODH, PRODH2, PRORP, PRPF19, PRPF38A, PRPF39, PRPF40A, PRPF6, PRPF8, PRSS1, PRSS3, PRX, PRXL2A, PSAP, PSAT1, PSIP1, PSMA4, PSMA6, PSMA7, PSMB2, PSMB3, PSMB5, PSMC2, PSMC3, PSMC6, PSMD1, PSMD10, PSMD12, PSMD6, PSME1, PTBP1, PTCD3, PTGDS, PTGES2, PTGES3, PTGR1, PTGR3, PTK2, PTPRF, PTRH1, PURA, PUS1, PYGB, QDPR, RAB10, RAB11B, RAB14, RAB15, RAB18, RAB1A, RAB1B, RAB2A, RAB37, RAB5C, RAB7A, RAC1, RACK1, RAD50, RALA, RAN, RANBP2, RAP1A, RAP1B, RARS2, RBM12B, RBM14, RBM25, RBM47, RBM8A, RBMX, RBP2, RBP4, RCC1, RDH11, RDX, RENBP, RER1, RFC5, RHOA, RHOC, RHOG, RHOT1, RHOT2, RIDA, RMDN2, RNASE3, RNASE4, RNASE6, RNH1, RNPEP, RNPS1, RO60, RPA1, RPA3, RPF1, RPF2, RPL10, RPL10A, RPL11, RPL12, RPL13, RPL13A, RPL15, RPL17, RPL18, RPL19, RPL23, RPL23A, RPL24, RPL27, RPL28, RPL3, RPL30, RPL31, RPL32, RPL34, RPL35, RPL35A, RPL36, RPL37A, RPL39, RPL4, RPL5, RPL6, RPL7, RPL7A, RPL7L1, RPL8, RPL9, RPLP0, RPLP1, RPLP2, RPN2, RPS10, RPS11, RPS12, RPS13, RPS14, RPS15A, RPS16, RPS18, RPS2, RPS20, RPS23, RPS24, RPS25, RPS26, RPS27L, RPS29, RPS3, RPS3A, RPS4X, RPS4Y1, RPS5, RPS6, RPS6KA2, RPS7, RPS8, RPS9, RPSA, RRAGB, RRAS, RRAS2, RRP12, RRP8, RSL1D1, RSL24D1, RSU1, RTKN, RTN3, RTN4, RTRAF, RUVBL1, RUVBL2, S100A11, S100A7, S100A8, S100A9, SAA1, SACM1L, SAFB, SAFB2, SAMHD1, SAMM50, SAP18, SAR1A, SAT2, SBSPON, SCAMP4, SCCPDH, SCIN, SCPEP1, SDCBP, SDHA, SDHB, SDHC, SDR39U1, SDSL, SEC13, SEC22B, SEC23A, SEC23B, SELENBP1, SELENOH, SELENOO, SEMA3G, SEPSECS, SEPTIN2, SERPINA1, SERPINA3, SERPINA5, SERPINB1, SERPINB12, SERPINB3, SERPINC1, SERPIND1, SERPINF1, SERPINF2, SERPING1, SERPINH1, SF3B1, SF3B6, SFPQ, SFXN1, SFXN2, SHMT2, SHQ1, SIK2, SIPA1L3, SIRT3, SLC12A1, SLC12A3, SLC22A2, SLC25A1, SLC25A10, SLC25A11, SLC25A4, SLC25A5, SLC25A6, SLC27A2, SLC27A6, SLC3A2, SLC44A2, SLC4A4, SLC5A12, SLC75A1, SLIRP, SLIT1, SLK, SMAD4, SMAD5, SMARCA5, SMARCC2, SMC1A, SMC3, SMPD4, SNF8, SNRNP200, SNRNP70, SNRPA, SNRPB, SNRPD1, SNRPD2, SNRPD3, SNRPE, SNRPF, SNRPG, SNTB2, SNU13, SNX12, SNX27, SNX3, SNX4, SOD2, SON, SPATA21, SPATA31C1, SPCS2, SPCS3, SPG21, SPHK2, SPP2, SPR, SPRR2D, SPRYD4, SPTAN1, SPTBN1, SPTBN2, SQOR, SRBD1, SRI, SRP14, SRP9, SRSF1, SRSF3, SRSF7, SRSF8, SRSF9, SSBP1, SSH3, SSR4, SSRP1, ST3GAL6, STAT1, STAT3, STAT6, STOML2, STXBP2, STXBP3, SUCLA2, SUCLG1, SUCLG2, SUGP2, SULT1A1, SULT1C2, SUMO3, SUN1, SUPT16H, SUPT5H, SURF4, SYNE2, SYNE3, SYNGR2, SYNPO2, SYPL1, TACO1, TAF15, TAGLN, TAGLN2, TALDO1, TARS2, TBC1D17, TBC1D8B, TBL3, TCP1, TEAD1, TEFM, TEX10, TFAP2B, TFB2M, TFEB, TGFB1I1, TGFBI, TGM2, TGM3, THEM6, THNSL1, THSD4, TIAL1, TIMM21, TIMM44, TIMM50, TIMP1, TIMP3, TINAG, TINAGL1, TK2, TKFC, TKT, TLN1, TLN2, TMCO1, TMED10, TMED4, TMEM201, TMEM33, TMEM43, TMLHE, TMT1A, TMX4, TNC, TNPO1, TNS1, TNS3, TOLLIP, TOMM40, TOP1, TOP2B, TOR1AIP1, TPI1, TPM1, TPM3, TPMT, TRA2A, TRAPPC3, TRIM67, TRMT10C, TRMT44, TSFM, TSPAN9, TTR, TUBA1A, TUBA1C, TUBA4A, TUBAL3, TUBB, TUBB2A, TUBB2B, TUBB4A, TUFM, TWF1, TXLNA, TXN, TXNDC17, TXNDC5, U2AF1, U2AF2, UBA1, UBE2D3, UBE2E2, UBE2L3, UBE2N, UBN2, UGDH, UGP2, UGT1A9, UGT2A3, UGT2B7, UMOD, UMPS, UQCC1, UQCR10, UQCR11, UQCRC1, UQCRC2, UQCRFS1, UQCRH, URM1, USO1, USP39, USP5, UTP15, UTP18, UTRN, VAC14, VAT1, VCL, VCP, VDAC1, VDAC2, VDAC3, VIM, VPS35, VPS35L, VTN, VWA1, VWA8, VWF, WASHC4, WASHC5, WDR1, WDR13, WDR18, WDR36, WDR5, WDR74, WNT9B, XPC, XPNPEP2, XPO1, XRCC5, XRCC6, YARS2, YBX1, YES1, YTHDC1, YWHAB, YWHAE, YWHAQ, YWHAZ, ZG16B, ZKSCAN5, ZMYND11, ZMYND8, ZNF326, ZNF512
Column: elife-73486-supp6.xlsx-TI_ECM_fraction_all-Gene

Genes (175): ADAM10, ADAM17, ADAM9, ADAMTS3, ADAMTS7, AEBP1, AGRN, ANGPTL6, ANXA1, ANXA11, ANXA2, ANXA3, ANXA4, ANXA5, ANXA6, ANXA7, BGN, BMP1, BMP7, C1QTNF4, CBLN1, CCBE1, CCN2, CLEC18B, COL11A1, COL12A1, COL14A1, COL18A1, COL1A1, COL1A2, COL2A1, COL3A1, COL4A1, COL4A2, COL4A3, COL4A5, COL5A1, COL5A2, COL6A1, COL6A2, COL6A3, COLEC12, CRELD1, CRELD2, CRISPLD1, CSPG4, CST3, CSTB, CTHRC1, CTSB, CTSC, CTSD, CTSH, CTSZ, CXCL12, CXCL14, EDIL3, EFEMP1, EGFL7, EMID1, EMILIN1, EMILIN3, FBLN1, FBLN7, FBN1, FBN2, FBN3, FGF9, FGFBP3, FN1, FRAS1, FREM1, FREM2, FSTL1, GPC1, GPC2, GPC3, GPC4, GPC6, HAPLN1, HAPLN3, HCFC1, HMCN1, HRNR, HSPG2, HTRA1, IGFBP2, IGFBP5, IGFBP7, ISLR, ITIH5, LAMA1, LAMA2, LAMA4, LAMA5, LAMB1, LAMB2, LAMC1, LEFTY2, LGALS1, LGALS2, LGALS3, LGALS8, LMAN1, LOXL2, LTBP1, LTBP4, MDK, MFAP1, MFAP2, MFGE8, MMP11, MMP14, MXRA5, NGLY1, NID1, NID2, NPNT, OGFOD1, P4HA1, PCOLCE, PCSK5, PLOD1, PLOD2, PLOD3, PLXDC2, PLXNA1, PLXNA2, PLXNB1, PLXNB2, PLXND1, POSTN, PRSS1, PTN, PXDN, RECK, S100A10, S100A11, S100A13, S100A4, S100A8, S100A9, SCUBE3, SDC1, SEMA3D, SEMA3F, SEMA4C, SERPINB4, SERPINB6, SERPINB9, SERPING1, SERPINH1, SFRP2, SLIT1, SLIT2, SLIT3, SMC3, SMOC1, SPARC, SPON1, SULF2, TGFBI, TGM2, THBS3, THSD4, TNC, TSKU, VCAN, VWA1, VWA2, VWA5A, WFIKKN1, WNT11, WNT5A, WNT5B
Column: elife-73486-supp2.xlsx-Cellular_fraction_matrix-Unnamed_5
Caption: we detected 5,245 proteins in the cellular fraction and 4,703 in the extracellular fraction (**Supplementary file 2**)  Human kidney organoid proteome and matrix proteins

Genes (198): ADAM10, ADAMTS12, ADAMTS16, ADAMTS2, ADAMTS3, ADAMTS4, ADAMTS7, AEBP1, AGRN, ANGPTL2, ANGPTL3, ANGPTL6, ANXA1, ANXA11, ANXA2, ANXA3, ANXA4, ANXA5, ANXA6, ANXA7, BCAN, BGN, BMP1, BMP4, BMP7, C1QTNF4, CCN1, CCN2, CHRDL1, CLEC11A, COL11A1, COL12A1, COL14A1, COL15A1, COL16A1, COL18A1, COL1A1, COL1A2, COL21A1, COL2A1, COL3A1, COL4A1, COL4A2, COL4A3, COL4A5, COL5A1, COL5A2, COL6A1, COL6A2, COL6A3, COL7A1, COLEC12, CRELD1, CRISPLD1, CRLF1, CSPG4, CST3, CSTB, CTHRC1, CTSB, CTSC, CTSD, CTSZ, CXCL12, CXCL14, EFEMP1, EGFL7, EMID1, EMILIN1, EMILIN2, EMILIN3, FBLN1, FBLN7, FBN1, FBN2, FBN3, FGF8, FGF9, FGFBP3, FN1, FRAS1, FREM1, FREM2, FST, GDF11, GDF15, GPC1, GPC2, GPC3, GPC4, GPC6, GREM1, HAPLN1, HAPLN3, HCFC1, HMCN1, HRNR, HSPG2, HTRA1, IGFBP5, IGFBP7, INHBE, ISLR, ITIH5, KCP, LAMA1, LAMA2, LAMA4, LAMA5, LAMB1, LAMB2, LAMC1, LEFTY1, LEFTY2, LGALS1, LGALS2, LGALS3, LGALS8, LGI2, LMAN1, LOXL2, LTBP1, LTBP4, MDK, MEGF6, MFAP1, MFAP2, MFGE8, MGP, MMP11, MMP14, MMP2, MMRN2, MUC1, MXRA5, NDNF, NID1, NID2, NPNT, P4HA1, P4HTM, PAMR1, PCOLCE, PCSK5, PLOD2, PLXDC2, PLXNB1, PLXNB2, PLXND1, POSTN, PRELP, PRSS1, PXDN, S100A10, S100A11, S100A13, SBSPON, SCUBE3, SDC2, SEMA3B, SEMA3C, SEMA3F, SERPINB6, SERPINB9, SERPINF1, SERPINH1, SFRP2, SLIT1, SLIT2, SLIT3, SMC3, SMOC1, SPARC, SPON1, SRPX, SULF2, TGFBI, TGM2, THBS3, THSD4, TIMP3, TINAG, TINAGL1, TNC, TSKU, VCAN, VTN, VWA1, VWA2, VWA5A, VWCE, WFIKKN1, WNT1, WNT11, WNT2B, WNT5A, WNT5B, WNT8A
Column: elife-73486-supp2.xlsx-ECM_fraction_matrix-Unnamed_5
Caption: we detected 5,245 proteins in the cellular fraction and 4,703 in the extracellular fraction (**Supplementary file 2**)  Human kidney organoid proteome and matrix proteins

Genes (9): ASPN, ATP6V0D2, COL2A1, COL9A2, COL9A3, FXYD2, LUM, PRRX1, SFRP2
Column: elife-73486-supp3.xlsx-Cell_clusters_marker_genes-Unnamed_8
Caption: al., 2019b to map the expression profile for BM genes (Figure 4—figure supplement 1A, **Supplementary file 3**)  Single-cell RNA-sequencing kidney datasets: cell clustering and expression data

Genes (18): ACTC1, CLCNKB, CLDN8, FABP7, MAFB, MYOD1, NPHS1, NPHS2, PAX8, PITX2, PODXL, POU3F3, PTPRO, SOX2, TAGLN3, TFCP2L1, TUBB2B, WT1
Column: elife-73486-supp3.xlsx-Cell_clusters_marker_genes-Unnamed_9
Caption: al., 2019b to map the expression profile for BM genes (Figure 4—figure supplement 1A, **Supplementary file 3**)  Single-cell RNA-sequencing kidney datasets: cell clustering and expression data

Genes (155): A2M, ADAM10, ADAM17, AEBP1, AGRN, AGT, AMBP, ANGPTL3, ANXA1, ANXA11, ANXA2, ANXA3, ANXA4, ANXA5, ANXA6, ANXA7, BGN, BMP7, C1QA, C1QC, CD109, CERT1, COL11A1, COL12A1, COL14A1, COL15A1, COL18A1, COL1A1, COL1A2, COL3A1, COL4A1, COL4A2, COL4A3, COL5A1, COL6A1, COL6A2, COL6A3, COL9A1, COLEC12, CRELD2, CSPG4, CST3, CSTB, CTPS2, CTSA, CTSB, CTSC, CTSD, CTSH, CTSL, CTSZ, DCN, DPT, ECM1, EFEMP2, EGLN1, EMILIN1, F13A1, F2, FAM20B, FBLN1, FBLN5, FBN1, FBN2, FGA, FGB, FGG, FN1, FRAS1, FREM2, FSTL1, GPC1, GPC3, GPC4, GPC6, HAPLN1, HCFC1, HMCN1, HRG, HSPG2, IGF2, IGFBP7, INTS14, ISLR, ITIH1, ITIH2, ITIH3, ITIH4, KNG1, LAD1, LAMA1, LAMA4, LAMA5, LAMB1, LAMB2, LAMC1, LGALS1, LGALS3, LGALS9, LMAN1, LUM, MDK, MEP1A, MEP1B, MFAP1, MFAP2, MFGE8, MMP10, MMP14, MMRN2, NELL1, NGLY1, NID1, NID2, NPNT, OGN, P3H1, P3H3, P4HA1, PCOLCE, PF4, PLG, PLOD1, PLOD2, PLOD3, PLXDC2, PLXNB2, PLXND1, POSTN, PRSS1, PXDN, PZP, RECK, S100A11, SERPINA1, SERPINA3, SERPINA6, SERPINB6, SERPINC1, SERPIND1, SERPINF1, SERPINF2, SERPINH1, SFRP1, SMC3, TGFBI, TGM2, THBS1, THBS4, THSD4, TIMP3, TNC, VCAN, VTN, VWA5A
Column: elife-73486-supp5.xlsx-Cellular_fraction_matrix-Unnamed_15
Caption: B and identified 208 matrix components from a total of 5,071 proteins (Figure 5A, **Supplementary file 5**)  Embryonic day 19 mouse kidney proteome and matrix proteins

Genes (143): ADAMTS17, AGRN, AGT, AMBP, ANGPTL1, ANGPTL2, ANGPTL3, ANXA2, ANXA5, ANXA6, ANXA7, ASPN, BGN, CD109, COL11A1, COL12A1, COL14A1, COL15A1, COL16A1, COL18A1, COL1A1, COL1A2, COL26A1, COL2A1, COL3A1, COL4A1, COL4A2, COL4A3, COL4A4, COL4A5, COL4A6, COL5A1, COL5A2, COL6A1, COL6A2, COL6A3, COL6A6, COLEC12, CST3, DCN, DPT, ECM1, EFEMP2, EGFL7, ELN, EMID1, EMILIN1, EMILIN3, F13A1, FBLN1, FBLN5, FBN1, FBN2, FGA, FGB, FGG, FN1, FRAS1, FREM1, FREM2, GPC1, GPC3, GPC4, GPC6, HABP2, HAPLN1, HCFC1, HSPG2, HTRA3, HYAL2, IGF2, INTS6L, ISLR, ITIH1, ITIH2, KCP, KNG1, LAD1, LAMA1, LAMA2, LAMA4, LAMA5, LAMB1, LAMB2, LAMC1, LEP, LGALS1, LGALS3, LGALS9, LMAN1, LOXL2, LTBP1, LTBP4, LUM, MATN2, MDK, MFAP1, MFAP2, MFGE8, MMRN2, MSTN, NID1, NID2, NPNT, OGN, P3H1, PAPLN, PCOLCE, PLAU, PLG, PLOD1, PLOD3, POSTN, PRELP, PTN, PXDN, PZP, RECK, SDC4, SERPINA3, SERPINC1, SERPIND1, SERPINF1, SERPINF2, SERPINH1, SFRP1, SLIT2, SMC3, SPARC, SPON2, SVEP1, TGFBI, TGM2, THSD4, TINAG, TINAGL1, TNC, VCAN, VTN, VWA1, VWA2, VWCE, VWF
Column: elife-73486-supp5.xlsx-ECM_fraction_matrix-Unnamed_15
Caption: B and identified 208 matrix components from a total of 5,071 proteins (Figure 5A, **Supplementary file 5**)  Embryonic day 19 mouse kidney proteome and matrix proteins

Paper: PMC8849328 (part 2 of 2)
